Gene lists read by software from the paper's tables and supplementary files (Rummagene). Names were converted to human gene symbols, whatever the organism studied; row order is not kept.

Genes (6): BAG6, C6orf47, CLIC1, GPANK1, MSH5, PRB3
Column: 1476-4598-6-36.nxml--ID
Caption: correlations between inactivation of the p53 pathway and lower levels and/or activity of MGMT [**2**]  Diagnosis and p53 status of human gliomas: The index of Ki-67 staining and p53 status (mutation and immunopositivity) are listed with patient ID, age at surgery, gender (F, female; M, male), and clinical diagnosis (GBM, glioblastoma, WHO grade IV; AA, anaplastic astrocytoma, WHO grade III, AE anaplastic ependymoma, WHO grade III). Images of H&E staining and immunohistochemistry are shown [see additional file 1]G1G2G3G4G5G6G7G8G9G10

Paper: PMC1892783
